Paper: PMC6874097
Gene lists read by software from the paper's tables and supplementary files (Rummagene). Names were converted to human gene symbols, whatever the organism studied; row order is not kept.

Column: Table_1.xlsx-CD49P_vs_HC-Unnamed_12; Table_1.xlsx-CD49P_vs_CD49N-Genes
Caption: which 210 were upregulated in CD49a+ NK cells from PBC patients compared to HC (**Supplementary Table 1**)  Click here for additional data file
Genes (288): USP13, FGFRL1, COL5A3, TULP3, ARAP3, FBXW9, DNAAF5, GATA2, TEF, CTSH, ABCG2, WDCP, RNASE2, TUBB6, PGBD3, DTL, MYCL, MTERF3, CPVL, GAS1, ADAP2, KLHDC8B, NCAPG, MAFB, NRBP2, S100A8, CNIH3, MYBL2, TBC1D3K, ZNF138, ACVR1B, RGS17, RMI2, SPIN3, CLIP3, IGSF6, PSAT1, PIWIL4, ACHE, SCN3A, IL17D, CLEC1B, VCAN, LRRTM2, CORO7-PAM16, FKBP1B, LYZ, WDR12, CDC50B, CDK5R1, CIP2A, ITGB3, CCDC102B, LPCAT2, LILRB2, KCTD19, HCAR3, VMO1, TST, HOXA7, PF4, CDC42BPA, PCOLCE, EFEMP2, TLR4, CCDC127, PTAFR, CMTM8, IFNGR2, FCN1, SUSD3, B3GALNT1, NUDT18, HASPIN, GPAT2, CDK18, SH3PXD2A, MMAA, LILRA3, FOLR3, RAD54L, TOMM40L, BRME1, ARHGAP42, RBM44, RSPH4A, CCNE1, RGS18, TIGD3, IL1RN, NRGN, MICAL2, ASPM, TIMM8A, RNF144B, P2RX1, USP35, ZCWPW2, ORC1, TAS2R5, ZNF133, MS4A7, SRRM5, ITGA1, AIF1, LILRB4, ZNF45, LILRA2, ALDH4A1, PLAGL2, HHIPL2, FBXO4, JCHAIN, BIVM, CMYA5, TMEM176A, ATP6V1E2, HDX, PEG10, C1R, LRTM3, LYSMD4, PLBD1, TNFAIP2, ADAMTS13, HCAR2, MS4A6A, LEKR1, POPDC2, CCNB3, TNFSF4, PEX12, CD68, CENPP, GTF2H4, SOX5, THNSL1, PRSS33, TNFAIP6, CDCA2, SERPINA1, KLHL25, PTPRO, DOK3, NCF2, SPR, HBB, RIN1, RAPGEF3, CAND2, GPR162, MASTL, ALKBH8, CDC42EP2, CYP4F22, USP44, GRK3, HEY2, HK3, TNFRSF10D, TTC28, GAB2, AMZ1, SMPDL3B, FRMD6, CYP1B1, ZNF385A, OTUB2, HOXA1, MLF1, MEST, SPI1, RNLS, ZNF221, ZNF502, CCDC71L, C10orf143, ZSCAN12, SIRPA, OPRL1, RGPD4, NMNAT3, CMTM4, DOK6, KRABD2, AQP10, PEX5, PTPRN, TSSK6, NAGS, SPINT1, ANKRD34A, CSTA, CABLES2, RTL5, IFI30, UNC5CL, CHODL, LILRA1, TUBG2, SIRT4, SOCS2, LAMC1, LRRC25, CHST15, IFT140, FSIP1, ZCCHC24, OMD, CSMD1, STYK1, NBPF20, TRMT10A, RAB40B, C16orf86, CLMN, FCRLB, YPEL4, AK5, SLC7A7, ARMCX2, PPBP, INPP5F, LMTK1, ZFP69B, ZNF223, SLC18B1, CLEC7A, TRIM2, GPSM1, WDHD1, TGFBI, TTLL11, ARL10, HS3ST1, SLC17A3, TEX12, FRMD3, NCKIPSD, TREM1, CD300E, ELAPOR2, CEACAM4, DYRK3, KCNMB3, CAB39L, NUDT11, ZBTB32, JCAD, CHRM3, OVGP1, ZNF443, CFAP299, PI4K2B, KCTD18, ADPRH, ALKAL2, RUSC2, SMARCA1, EBI3, PLB1, S100A12, RAB38, OSR2, THAP8, MYO7A, SLC6A9, MS4A14, TMEM86A, S100A9, IFT46, TREML1, S100Z, OIP5, FCGBP, ASAH2, TSTD3P, FXYD2, PTPRG, SIGLEC6, TMEM176B, NAP1L2, KYNU, NECTIN1, DOCK3, DNAH6, NLGN3, CDC25A
